Paper: PMC7021511
Source: Rummagene, which extracts columns of genes from supplementary tables. Genes are given as human symbols even where the study used another organism, and not in the table's order.

Column: EMS85334-supplement-Supplementary_Tables_1_5.xlsx-Sup_Table3-Supplementary_Table_3_Known_driver_genes_used_for_dN_dS_analysis
Caption: in normal bronchial epithelium: 3 children, 4 never-smokers, 6 ex-smokers and 3 current smokers (**Supplementary Table 1**)
Genes (86): AJUBA, APC, ARHGAP35, ARHGEF12, ARID1A, ARID2, ASXL1, ATF7IP, ATM, B2M, BRAF, CCND1, CDK12, CDKN2A, CHEK2, CMTR2, COL5A2, CREBBP, CTNNB1, CUL3, DOT1L, DSN1, EGFR, ELL2, EP300, ERBB2, FANCM, FAT1, FBXW7, FGFR3, FUBP1, HLA-A, HOXB3, HRAS, IRF6, ITGBL1, KARS1, KDM6A, KEAP1, KLF5, KLHL5, KMT2C, KMT2D, KRAS, LATS1, MAP2K1, MAX, MET, MGA, NBPF1, NCOA6, NF1, NFE2L2, NOTCH1, NOTCH2, NOTCH3, NRAS, NSD1, PASK, PIK3CA, PLXNB2, PPM1D, PPP3CA, PRAG1, PTCH1, PTEN, PTPRU, RAF1, RASA1, RB1, RBM10, RIT1, SERPINB13, SETBP1, SETD2, SLC4A5, SMAD4, SMARCA4, STIM1, STK11, STX2, TP53, TP63, U2AF1, ZFP36L1, ZNF750

Column: EMS85334-supplement-Supplementary_Tables_1_5.xlsx-Sup_Table4-Unnamed_1
Caption: in normal bronchial epithelium: 3 children, 4 never-smokers, 6 ex-smokers and 3 current smokers (**Supplementary Table 1**)
Genes (7): ARID1A, ARID2, CHEK2, FAT1, NOTCH1, PTEN, TP53

Column: EMS85334-supplement-Supplementary_Tables_1_5.xlsx-Sup_Table5-Unnamed_7
Caption: in normal bronchial epithelium: 3 children, 4 never-smokers, 6 ex-smokers and 3 current smokers (**Supplementary Table 1**)
Genes (11): ARID1A, ARID2, CHEK2, CREBBP, EP300, FAT1, IDH1, NOTCH1, PIK3CA, PTEN, TP53
